Source: Rummagene, which extracts columns of genes from supplementary tables. Genes are given as human symbols even where the study used another organism, and not in the table's order.

Genes (63): ACSS1 ACSS2 ACYP1 ACYP2 ADH1A ADH1B ADH1C ADH4 ADH5 ADH6 ADH7 ADHFE1 AKR1A1 ALDH1A3 ALDH1B1 ALDH2 ALDH3A1 ALDH3A2 ALDH3B1 ALDH3B2 ALDH7A1 ALDH9A1 ALDOA ALDOB ALDOC BPGM DLAT DLD ENO1 ENO2 ENO3 FBP1 FBP2 G6PC1 G6PC2 GALM GAPDH GAPDHS GCK GPI HK1 HK2 HK3 LDHA LDHAL6A LDHAL6B LDHB LDHC PDHA1 PDHA2 PDHB PFKL PFKM PFKP PGAM1 PGAM2 PGAM4 PGK1 PGK2 PGM1 PGM3 PKLR TPI1
Column: mmc3.xlsx-KEGG_Glycolysis-gluconeogenesis-Gene_symbol

Genes (19): ACLY ACO1 ACO2 CLYBL CS DLD DLST FH IDH1 IDH2 IDH3A IDH3B IDH3G MDH1 MDH2 OGDH OGDHL PC PCK1
Column: mmc3.xlsx-KEGG_Citrate_cycle-Gene_symbol

Genes (45): ACAA1 ACAA2 ACADL ACADM ACADS ACADSB ACADVL ACAT1 ACAT2 ACOX1 ACOX3 ACSL1 ACSL3 ACSL4 ACSL5 ACSL6 ADH1A ADH1B ADH1C ADH4 ADH5 ADH6 ADH7 ADHFE1 ALDH1A3 ALDH1B1 ALDH2 ALDH3A1 ALDH3A2 ALDH7A1 ALDH9A1 CPT1A CPT1B CPT1C CPT2 CYP4A11 CYP4A22 ECHS1 EHHADH GCDH HADH HADHA HADHB HSD17B10 HSD17B4
Column: mmc3.xlsx-KEGG_Fatty_acid_metabolism-Symbol

Paper: PMC12870477
